Source: Rummagene, which extracts columns of genes from supplementary tables. Genes are given as human symbols even where the study used another organism, and not in the table's order.

Genes (414): SPOCK2 OTOP3 PRICKLE2 RELL2 PDGFB KIF26B INHBB LSAMP MGAM2 LAMA2 VGLL3 SIPA1L2 TFPI2 SOSTDC1 ZNF345 PROCR PNPLA3 SHC4 CNGA1 FZD4 SIM2 PLIN5 VSTM2L RSL24D1 REC8 FUT6 TLDC2 PRSS1 MGAT3 PTPRO CCDC69 PIK3AP1 BMX SHISAL1 TDRD6 FLNA KRT6A IGFBP3 PCSK1N AOC3 SDK2 GASK1B KLK7 ABTB3 CCN6 SLC43A1 PRKG1 FLG DOCK8 DST PODXL FBXO17 SLC2A6 CELF2 SLIT3 FCGBP TSNAXIP1 GLDN SERPINA4 CLIC5 CEMIP CNTNAP3 GDA MALL PPP2R2B DOCK3 SPON1 LIPG ZNF829 CDYL2 C8orf74 NUPR1 DSG3 NRG1 HRNR FIBCD1 MUCL3 H2BC8 LEF1 ERFL MUC21 FERMT2 GNAI1 ONECUT2 NMUR2 ADAMTS14 NCF2 CHST15 MCC NUDT11 TRIM58 SLC6A14 H2BC6 HTRA1 RARRES1 PSCA DKK1 ADRA2A THSD4 CTXN1 ITGB2 ADGRB2 DNAH3 PDIA2 VTN FJX1 NOTCH1 ALDH1A3 TXK ICAM2 SELENOP DQX1 PADI2 HSPB8 SOX7 TRIM15 GALC PARP15 MYLK COL4A5 SEMG1 DNM3 KIF3C MAMDC2 GLIPR1 ZNF677 NPSR1 NCKAP5 PDE6B TGFB2 OXTR PAQR7 CSTA RGS5 LIF TDRP KRT6B SOCS2 P2RY2 CHRNB1 ABCA7 APLP1 BASP1 MAP1B PAEP SYN2 PON2 WNT5A NRIP3 PLIN1 LRRC17 KLK10 ZNF347 COL13A1 LOXL4 MAP6 FAHD2B CLDN6 PDX1 NID1 PSAPL1 CLSTN2 KCTD15 SYCP2 PANX2 B3GALT5 LIFR ZNF681 H4C8 FADS2 CCN1 PCDHGB2 COL4A6 F3 AKR1B10 FLVCR2 VIL1 C3orf70 CDA DNAAF11 INPP4B SKAP2 POU6F1 TRPV6 EPHA10 MXRA5 APOC1 RIN3 PDK3 SLC19A3 SNCA ELMO1 MACROD1 ZNF626 MAL PIWIL1 TNFAIP2 SLC5A5 LMO2 UGT1A6 MAF SEMA4A NPC1L1 ACHE ATP10B WNT7A ZNF90 ZNF486 MUC17 FGF18 GJC3 GBGT1 KIAA1549L ZNF93 ADAMTSL4 NPY4R2 GAS7 OTUB2 MAB21L4 CCDC85A PRR5L ZNF365 UNC13D CRACR2A FASN TNFSF9 FAT1 EFHD1 ANKRD65 B3GALT2 MEF2C GEM DCAF12L1 TMEM178B PLXNB3 ABCA13 PODXL2 SNAI2 SMCO2 MFSD2A LRRC56 FZD10 S100P ILDR1 ANXA6 ANKRD33B KRT80 STRIP2 MACF1 CDH11 ZMYND15 HESX1 THSD7A MMRN1 PTPRB C1QTNF1 DSC3 MYOF NKD2 LYNX1 NICOL1 TGFBI RDH12 TMT1A FRAS1 ITM2A SLC38A3 LRRTM1 CFAP65 BGN HCN4 CHST4 PDZRN3 MAPK11 ADGRF5 UNC5A SLC4A5 GLIS3 MAFB NTRK2 SUSD5 CLIC6 C1QTNF9 RELT KIF6 PRRT1 DMBT1 REP15 EDN2 PRKACB KLK13 TPM2 KLK6 HCK NR5A2 BPIFA2 TMEM158 HTR1D ACLY GSTA1 SH2D6 CAVIN4 ADAMTS9 ADHFE1 SH3TC2 P2RY1 DNAJB5 CRYBG2 TMEM204 CHST2 MICB ZNF43 FLNC ZNF568 PLA2G7 POU2AF3 RPS6KL1 DPP4 LYPD1 IGFBP1 GKN2 SYT12 DNER ACKR4 RUNX3 PLIN4 CSPG4 OLFM1 HYCC1 CEACAM1 KLRF1 SLC4A11 POU2AF2 HEPACAM2 GDPD5 LDB2 PNPLA7 RGL1 GABRP GKN1 C4BPB MUC3A TTYH2 IL33 CD109 ZNF462 SIX1 EPHB2 SLC15A1 TRIM10 PRKAR2B CFH SEMA5A TENM4 CHGB CACNB4 SLAMF7 TSPAN2 NTSR1 TM4SF4 LDLRAD3 KRT14 ZNF703 TBX3 GPR37L1 CADPS FGF2 QPRT GFOD1 NALCN CRACD LRRC31 PRKCG SLCO5A1 FSTL3 SLC26A9 CCN2 NRN1 BCAT1 CALD1 CCDC9B NRCAM MYL9 COL18A1 SERPINE1 IGF2BP3 MUC13 KRT23 WDR72 BAAT SLITRK4 DMGDH DPF3 ARHGEF6 PCDHGA7 RASGRF2 PRSS2 CGREF1 SPON2 FERMT3 DCBLD2 PCDHGA10 FBXL13 CCND1 UBXN10 GOLGA8H ACY3 PCDHGB4 HOXA5 CALB1 DNAH12 ADGRL3 SCD MYO16
Column: 12967_2024_5276_MOESM1_ESM.xlsx-DEGs_expression_from_GIM_and_No-IDname; 12967_2024_5276_MOESM1_ESM.xlsx-DEGs_expression_from_GIM_and_No-ENSEMBL

Genes (412): SELENOP NRIP3 ABCA7 NALCN KRT6A OTOP3 TTYH2 SHC4 ZNF345 GASK1B PADI2 SH2D6 FERMT3 ZNF93 KIF3C MUC13 SOCS2 ACLY RPS6KL1 CLDN6 C1QTNF1 CHRNB1 P2RY2 TM4SF4 ICAM2 PSCA CHST15 FASN TRIM15 CLSTN2 FLVCR2 DOCK3 MICB FAT1 COL4A6 FLNC SOX7 GALC NUPR1 NPSR1 MGAM2 PCDHGB4 FSTL3 LYPD1 UNC5A CEACAM1 MACF1 ZNF365 SLC43A1 ELMO1 PIK3AP1 PCDHGA10 SNCA CACNB4 ZNF829 FERMT2 GBGT1 IGF2BP3 ANKRD33B IGFBP1 WNT5A GKN2 MCC MAPK11 APOC1 ZMYND15 TBX3 MAMDC2 CD109 PCSK1N SIPA1L2 TSPAN2 REC8 FIBCD1 SLC4A11 NID1 FRAS1 ARHGEF6 PLA2G7 MUCL3 NRN1 SKAP2 LYNX1 CHST2 CRACR2A GFOD1 TMEM158 C4BPB FGF2 MUC21 CLIC6 RSL24D1 TGFB2 ZNF703 SLAMF7 NRG1 SLC26A9 QPRT ACKR4 SUSD5 VTN HCK TRIM10 FBXO17 S100P CALD1 SLIT3 TMT1A WNT7A SPON2 GSTA1 TFPI2 LIF NCF2 ANKRD65 CCDC69 MALL ZNF677 RASGRF2 PAQR7 MAB21L4 ADGRF5 MMRN1 GABRP DPF3 POU2AF3 RGS5 SLC5A5 MAL NPY4R2 SYCP2 KRT6B FZD4 CEMIP KLRF1 MXRA5 CSTA ADAMTS14 SERPINE1 AKR1B10 DNAAF11 PDZRN3 COL18A1 DSC3 OTUB2 SYN2 H3C4 POU6F1 CCN1 GNAI1 GJC3 BASP1 SPON1 MEF2C ZNF90 DNM3 HTRA1 DNER C1QTNF9 CRACD ILDR1 CHGB CHST4 SEMA4A BGN CNTNAP3 PLXNB3 KIF6 SLC19A3 ADAMTSL4 ACY3 GKN1 SLC4A5 GAS7 MAFB KIF26B PRSS1 ADGRL3 SHISAL1 PPP2R2B CDA CCN6 DOCK8 PLIN5 LRRTM1 DCBLD2 PRICKLE2 HOXA5 ATP10B EPHB2 TRPV6 NUDT11 ZNF486 ZNF43 SOSTDC1 MYLK LAMA2 TLDC2 PDIA2 LDLRAD3 PODXL SLC38A3 MYL9 PRRT1 LDB2 PRKACB KRT23 TDRD6 DMGDH PNPLA3 ANXA6 NICOL1 SNAI2 KIAA1549L TPM2 NOTCH1 GLDN BCAT1 CELF2 ZNF347 GEM WDR72 PCDHGA7 PDE6B APLP1 HYCC1 CCDC85A EPHA10 COL13A1 KLK6 OXTR TSNAXIP1 NR5A2 GLIPR1 VGLL3 TNFAIP2 IGFBP3 FLNA P2RY1 PARP15 UGT1A6 LMO2 PNPLA7 CCND1 NTRK2 PRKCG GLIS3 PTPRB DKK1 TENM4 CRYBG2 SYT12 PTPRO FLG TGFBI HTR1D ITGB2 C8orf74 ABTB3 LOXL4 LRRC31 RGL1 ONECUT2 PODXL2 KLK7 HCN4 RDH12 KRT14 PRR5L CTXN1 SCD LRRC56 ZNF462 C3orf70 CCDC9B DQX1 PLIN1 FGF18 CFH MFSD2A NRCAM OLFM1 FCGBP MACROD1 FJX1 THSD4 AOC3 CFAP65 NPC1L1 CCN2 CNGA1 B3GALT2 DST CDH11 REP15 KLK10 EDN2 KLK13 NKD2 PRKG1 MYOF MAP1B SLC15A1 NTSR1 DNAJB5 PDGFB ZNF626 RUNX3 SERPINA4 SDK2 PDX1 INPP4B BPIFA2 MYO16 CALB1 UBXN10 INHBB SLITRK4 FBXL13 MUC3A B3GALT5 NMUR2 ZNF568 LRRC17 HSPB8 PCDHGB2 H4C8 TNFSF9 ABCA13 GDPD5 DCAF12L1 ALDH1A3 VSTM2L RARRES1 CLIC5 PDK3 PSAPL1 DSG3 HESX1 PRSS2 SEMA5A CDYL2 POU2AF2 HEPACAM2 MAP6 GOLGA8H SIM2 DNAH12 KCTD15 DPP4 CGREF1 SLCO5A1 GPR37L1 LIFR LIPG THSD7A CSPG4 SLC2A6 NCKAP5 LEF1 PANX2 TMEM204 RELL2 MUC17 SMCO2 MGAT3 RIN3 GDA TMEM178B TRIM58 BMX COL4A5 ADGRB2 TXK ACHE SIX1 SLC6A14 PRKAR2B PIWIL1 EFHD1 KRT80 PON2 DMBT1 SH3TC2 CAVIN4 PROCR HRNR ITM2A PLIN4 F3 TDRP FZD10 LSAMP FUT6 FAHD2B ZNF681 BAAT MAF ADHFE1 RELT CADPS STRIP2 ADAMTS9 DNAH3 IL33 PAEP ADRA2A SEMG1 FADS2 UNC13D VIL1 SPOCK2
Column: 12967_2024_5276_MOESM1_ESM.xlsx-DEGs_expression_from_GIM_and_No-SYMBOL

Genes (910): C7 CTTN PSMA5 GGT1 CC2D1A HEBP2 KIF5B NIT2 STMN1 HP LYZ MELTF AIFM1 MAPK1 RBP4 SERPINB5 TMSB4X SEZ6L2 TMED2 CAPN1 PPIA CLN5 ADAM28 DECR1 GNA11 RPS5 TUBB RPS16 PRDX5 CD14 AIDA PAICS CFH B4GAT1 STAM2 PFKL GM2A CD81 AARS1 LTF GRN ERO1A ACTC1 NUCLEOLIN CTSA PAFAH1B1 H4C1 SLC9A3 ADAM15 PHB1 PDIA6 RAP1B PPP1CB SLC25A1 CANT1 RAB13 AQP5 SNX33 HSPA9 HMGA1 ADAM9 SDF4 PRDX4 CUTA EHD1 IARS1 ICAM1 LGALS4 MARCKSL1 AOC1 CANX ARF5 OCLN LAMB3 LYPLA1 SARS1 PTBP1 CCNY UBE2N PSMD13 DSTN CD44 GLOD4 SEC23B H3C1 STC2 RRAS TSPAN1 GSTO1 CDC42 CALR RTN4R MUC4 STMN2 GPC4 PACSIN2 PRMT1 JUP TALDO1 GALE GLB1 F11R PGAM1 RAC1 APP SLK ACTG1 MAN1A1 GRB2 CEACAM6 TCN1 TGFBI SMAD5 LYPLA2 KRT6B SNAP23 CAP1 GDI1 SEMA3B CAPZA1 MINPP1 AP1G1 HSP90AB1 ARF1 DPP3 HSPA8 P4HB FAM3C ACTR3 RAB5C RPS15A PSMA7 LRPPRC PHGDH PARK7 H1-2 GPI MVP ANXA11 AKR1B15 LFNG LCP1 UBA1 CLTC FUT9 EPS8L1 CAPZA2 THBS1 ZG16B RNASE1 LIPA PRKCI CCT3 B2M RPS13 SBDS NCSTN LAMA3 PRSS22 YKT6 FGA MANBA CROCC SOD1 IQGAP1 C1orf116 UBE2L3 GP2 CYSTM1 KALRN EML2 MMP1 GNAI3 LYN FLNA C1RL HARS1 RHOBTB3 B4GALT1 MUC5AC ACTR2 CTBS XRCC6 GNB1 VCP NUDC ANP32B DIP2B SNX18 RPSA VAT1 EFNA1 ALDH3A1 HLA-B ECI1 SMPDL3B RNASET2 PITPNB CHMP4A GMDS ATP6AP1 TMBIM1 TXN COX6B1 ATP5F1B CALM3 CA9 TMPRSS2 ALCAM CBX3 VDAC2 USP5 HSPA13 TFRC AHNAK RAB27A GANAB PRDX6 CLDN18 BTD TFF1 PGK1 STK24 PDIA3 HEBP1 SF3B3 AHCY DCD RAB3A UNC13B ANXA1 HADHA TFF2 VDAC1 GDF15 ALDH18A1 PDCD6IP TAOK2 TCP1 APLP2 ASPH MDH1 RAB6A SELENOF CLIC1 SUCLG2 SSR3 LMNA ACBD3 YES1 ARF6 H2AC20 TMEM132A ECH1 SLC6A14 HK1 DCXR EZR ST6GAL1 SYTL1 CAPN5 RANBP1 MIA NRP2 PRDX1 CAT CNP GALNT2 SERPINA1 SERPINA3 PKN2 GNAS KRAS CHMP5 ADH1C ST14 VCL TSG101 CPE ACO2 FBP1 PLBD2 SEPTIN7 TAGLN2 GLUD1 ALDH1A1 UGDH GKN1 SLIT1 BROX SIL1 DHX15 STK10 SFN DLD GAPDH ANXA2 FCGBP EPPK1 PSMB7 CAPNS1 SLC44A4 PLCB3 MINK1 CCT7 CHMP1B ARF4 HBB SEPTIN2 TM9SF3 RPN2 RAB35 MAN2A1 AZGP1 EIF5A PSMA1 SLC25A5 S100P CST3 MUC6 NUCB2 NAGLU TF LDHB STC1 APEH DYNC1I2 CP RNPEP RRBP1 FAM3B TJP2 PRDX3 ALDH2 PPL MFGE8 GNB2 LGALS3BP RACGAP1 PFN1 CHID1 PEBP1 NIBAN2 GNAQ CAND1 SPTAN1 CTNNA1 CAPN2 ITCH CSTB CD82 FRK RPS27A CD55 NHERF2 SDC4 AP1M2 TIMP1 RAB1A TPI1 PAM ARPC2 NUTF2 SFPQ REG1A GSTM3 KIF23 GLG1 SPINT2 GDI2 RAB7A STARD10 RAB21 MT-CO2 SORD RPL18 DNASE2 GFPT1 WDR1 YWHAE DDT VPS37B DSC1 TPM3 HSPA5 DLAT HLA-DRB5 ALAD DPP4 PLS1 GNAI2 SIAE PITPNA DPP7 SRI CAPN6 CAPS ECHS1 DNAJA1 COL6A1 MGAM2 PA2G4 ANXA4 B4GALT4 MIF PRKCSH CA2 GNS DSP PTP4A2 CAMK2D SLC25A24 DAG1 LSR C1R FLNB ETFB SNX9 RPS8 ASAH1 PGD ACAT2 IGFBP2 TOLLIP BLVRB NHERF1 NAPA RAP1A YWHAQ ALDOA PYGB MDH2 TUBB4B HNRNPH1 SHH NRP1 KDSR MGAT5 UQCRC1 ANXA7 IL1RAP CCT8 IFT172 DPYSL2 HSD17B4 MMP7 EIF4A1 HSPA4 VAMP8 CTSB STXBP2 KRT18 RNASE4 GALNT4 SNRPG NCKAP1 B3GNT3 GALNT1 PSME1 COPB2 SERPINB3 PRAME MANF SERPINA5 A4GNT ATP1B1 RAB10 TARS1 GARS1 COL6A3 RAB22A DKK3 CTSE MYO1D PPIB PRDX2 HEXA GALNT10 BPIFB1 LMNB2 NPEPPS RAB14 PDIA4 LRP1 CXADR PSMA3 PGM1 STX3 PICALM TINAGL1 HSP90AA1 VASP EEF1D PRKAR2A ABCE1 TSPAN8 PDCD10 TAOK1 PVR PTTG1IP PSMB1 PCBD1 MSMB LAP3 PALS1 LGMN ANP32A RDX PACSIN3 MIA3 FSCN1 PPIC MAL2 ANXA5 CFI ARRDC1 SELENBP1 PLEC SPTBN1 RPN1 GSTP1 ACADVL ANXA3 TUBA1A EEF2 EPHB4 CHMP4B RAB8A RPL3 PSMC3 IFT81 RPL8 VILL AGA RPL11 COPA TKT CLU PLAUR ERAP1 GNG12 ARSA POMGNT1 MSLN ITFG1 PFKP A2M VIL1 TPM4 RHPN2 PSMB5 LRG1 TFG PREP LMAN2 KLK7 SERPINB6 CCT4 GOT2 RAB1B FMOD HID1 G6PD RHOA ADGRG6 YWHAZ TOM1L1 ILK HNRNPU SYTL2 PTPRN2 LAMC1 HSPA6 S100A6 HSP90B1 ACTB OSMR SDCBP TMC4 RAB20 ARPC5 ACO1 EPS8 ANXA10 DDX3X BPNT1 PTPRH SND1 HSPG2 HMGB1 EPS8L3 LDLR CIB1 HEXB BAIAP2L1 PLSCR1 DNM2 GPRC5C SLC25A3 STOM PGC RHOF TUBA1B PLTP DDB1 HNRNPA2B1 ARL8B CCT5 ITIH4 GPRC5A TUFM ACSL4 SCP2 MAOB TP53BP1 SERPINB1 SPINT1 HSPA1B UBE2V1 ERP44 TXNDC17 CSNK1G3 FER1L6 UGGT1 FUCA2 FUT3 CS VPS28 NOMO3 MVB12A RPS3A TPT1 ADGRG2 CTSZ FASN PTGES3 RPS3 ATP6AP2 LGALS1 S100A11 KLK6 TXNRD1 ALDOC PGM2 NPM1 TFF3 SORL1 EEF1A1 NUCB1 NME1 OLFM4 TAOK3 GAA BACE2 KRT1 TGOLN2 GCNT1 ATP5PB CFL1 SH3BGRL3 EFHD2 MUC1 CD58 TBC1D10A HADHB CLIC4 PSME2 DNAJC3 FERMT1 SYTL4 TMEM63A PNP PPP2R1A BAIAP2 XIRP2 IDH1 DNAJB2 TSPAN6 TC2N OTUB1 CPNE3 CCM2 VPS35 RAB11B TPP1 PLCB4 CTSD TES TMED7 SRC PURA YWHAG ABHD14B RP2 AGR2 CCT2 DNAJA2 HTRA1 EHD4 IST1 MSN CAB39 LAMC2 FGB PSMB3 PSAT1 RHOG APOA1 CFB EPS8L2 FUCA1 CTNNB1 TJP1 GSN DLST EEF1G GPRC5B ACTN1 SUMO2 MAN2B1 CD63 NECTIN2 CPD AIMP2 KLK10 PTPRK ANG GOT1 SSBP1 H2BC15 GNAI1 CEACAM5 JCHAIN USP14 PHB2 GLO1 DDOST RACK1 PRSS8 TLN1 CYBRD1 ITGB1 SEPTIN9 ARHGDIA TMEM232 MYH14 TMED3 BCR NPC2 HSPD1 ATRN TWSG1 RAB5B PDXK MEGF8 HNRNPK WFDC2 CTSH CTSC YWHAB LTA4H RPLP2 HNRNPUL2 MAT2B FUT8 PSMD6 PROM2 PRSS2 GGH NF2 CALU HSPE1 PATJ CHMP2A CKAP4 MANSC1 AGRN FABP5 GALNT12 RAB3D SYNCRIP ZC3HAV1 HNRNPA3 RAN TGM2 PARD6B AKR1A1 IGF2R PDCD6 SCG5 PIGR LCN2 FNBP1L HNRNPA1 MYO1C GALNT7 ENO2 GUSB COL1A1 GPX2 STXBP1 SEMA4B RALA HYOU1 PSAP MYL12A CHMP2B MTHFD1 MYL6 SERPINA4 TMC5 VTA1 AKR1C3 KIAA0319L CDH1 FN1 LDHA ABHD17C RNH1 LUC7L2 COL1A2 RAP2B PDIA5 HSDL2 QSOX1 STIP1 ACTN4 STK26 SPARC FOLR1 PCBP1 FSTL1 MUC5B MYDGF ATP5F1A APRT VIM COL18A1 PPM1L PKM UGP2 ATP2A2 CBR1 PTMA RRAS2 GPC1 PTPRJ AP2B1 DSG2 CYFIP1 SERPING1 HSD17B12 PIK3IP1 LMAN1 RPL10A IDH2 SPTBN4 ST3GAL6 RPL5 KLK11 CRYZ DARS1 HPX CADPS2 TSPO DMBT1 PCBP2 CEACAM1 TXNDC5 H1-0 ECM1 COTL1 SFXN1 COPB1 PLOD1 ENO1 ST6GALNAC1 ITGA2 FDPS SEC24C LTBP1 DDR1 PROM1 TIMP2 YWHAH P3H1 VPS4B GOLM1 CD59 MYOF HNRNPC SORT1 PSMA6 ATP1A1 MYH9 GIPC1 MESD DYNC1H1 WARS1 GGCT CSE1L CD9 RAB27B GALNT6 GALM LGALS3 SMIM22 NEDD8 GALNT3 H2AC14
Column: 12967_2024_5276_MOESM2_ESM.xlsx-IM_vs_Con显著性差异分析-Gene_Name

Genes (44): ATP5MF TOP1 EWSR1 RSPO1 NONO ENTPD3 HMGCS1 PTPRB MET CRABP2 KLC1 SRP54 ACSL3 CCS GNA13 ATP6V1B2 UFL1 PNPO C6 MYH10 MYO1E DDX23 NDUFA8 FAM3A COL12A1 GLTP TOR1A ABI1 C16orf89 MPDU1 AP1S1 GMPPB TLNRD1 ELOB COL6A2 CALML5 EXOC3 SNX2 XPNPEP2 STRAP RBBP7 UAP1 COPE CA12
Column: 12967_2024_5276_MOESM2_ESM.xlsx-IM_vs_Con有无差异分析-Gene_Name

Genes (919): TSPAN6 NCSTN SEPTIN2 MDH2 MTHFD1 FDPS PSAP KIF26B HEXA NAGLU DCD RAB21 CSTB AGRN GPC4 PYGB CANX CTSZ MUC4 TXNDC17 MMP7 LAMA3 CAPN2 ATP2A2 MUC6 SLC25A1 MUC5AC GRB2 ST6GAL1 FUT8 IDH1 BPNT1 SMPDL3B SCARB2 GDF15 PSMB1 ARHGDIA PIGR RARS1 HID1 ECI1 CANT1 HSPG2 RRAS2 RAB5B ALDH2 VILL CDC42 ACTR2 ADGRG6 HNRNPC TPP1 CFB TMED3 DNAJB2 TGOLN2 DIP2B IFT81 MEGF8 HSP90B1 BAIAP2L1 CSNK1G3 GUSB EPHB4 PRDX3 HMGA1 GULP1 RPS27A FASN COTL1 ANP32A MIF SERPINA1 IGFBP2 H2BC15 PRSS2 MAT2B CPE CAPZA1 SMIM22 ETFB ARF1 GNB1 CD59 SLC6A14 NUTF2 USP14 NPC2 CAPN1 HNRNPK MAN2A1 ALDH3A1 PTP4A2 PRDX2 PRKAR2A MIA3 TIMP1 VDAC2 ENO2 TXNL1 AIMP2 EFHD2 NOMO3 RPS3A ANXA1 CALR FCGBP NSD1 PTMA GAPDH PITPNB COL6A1 SLC25A5 KRT18 PSMD6 LDHA AKR1A1 PTPRN2 CFH SERPINA3 PRDX6 GP2 SEMA4B MELTF HSPA1B RPS3 DPYSL2 PHB1 CHMP4A PSMB5 ATP1A1 DDB1 VCL RPL5 FOLR1 B4GAT1 SPTBN1 NCKAP1 MYL6 PSMA7 QSOX1 SLIT1 COL18A1 LGMN TF CAB39 HIBADH SORL1 SFN CCNY HARS1 RRBP1 ACAT2 WDR1 GDI1 PGD RAB1A TUBB MT-CO2 CYBRD1 NAMPT EEF2 UBE2L3 CLIC1 FLNB F5 PPP2R1A SERPINB3 VPS35 HEBP1 RSPO1 GOT1 NME1 MGAM2 LAMC2 KLK6 MYDGF RAB35 CTNNB1 GKN1 HSPA13 PKM ZG16B CTSB WASF2 NIBAN2 DSTN PPIA AHCY PA2G4 MAN2B1 ECHS1 COL5A1 GPC1 CHMP4B LGALS3 TJP2 HSP90AB1 TSPO COL1A2 YWHAQ SSBP1 GSTP1 C3 CEACAM1 LGALS4 CCM2 TSPAN8 PFKP MUC1 CEACAM5 EEF1G GNB2 OCLN LIPA STK24 CADPS2 TINAGL1 ANP32B PCBD1 HBB PSMA3 DECR1 RAB14 LSR DLAT RPL10 ANXA10 CAPNS1 CMPK1 GALNT2 CAPN5 GOT2 IL1RAP ANG CSE1L JUP TBC1D10A SERPINA4 SSR3 TGM2 NAPA MVB12A CLIC4 ALDH18A1 KLK7 DDOST C1RL TAGLN2 SPINT1 MANBA PSMD10 YARS1 DNM2 TMC4 FUT9 H2AC14 APP HNRNPA3 PROM2 CCT7 RBP4 B4GALT1 EEF1A1 ACTN4 ST3GAL6 ITGA2 SDCBP SIAE PHB2 ANXA7 TCP1 AHNAK EZR ACTR3 ECH1 SDF4 CS SERPINB6 MANSC1 BPIFB1 DPP7 PLAUR RACK1 PACSIN3 WFDC2 GM2A RPS13 RPS5 RPL3 COPA FSTL1 SNX33 MESD EHD1 HADHB SHH RPLP2 DSG2 BDH2 LRG1 CD82 PEBP1 AP2A2 RHOBTB3 POMGNT1 SLC25A24 OTUB1 DSP DYNC1I2 H1-2 CCT4 GPRC5A MAL2 TKT JCHAIN ITIH4 NPM1 GLOD4 SNX9 TIMP2 LYN ITGB1 CD44 AIFM1 ITCH PTPRJ DCXR RPL10A RAC1 STC1 RAB3A RAB1B CKAP4 ANXA5 SERPINB1 ATP9A VIL1 LGALS3BP MYOF PGC HNRNPA2B1 ABHD17C ST6GALNAC1 ADAM9 RIPOR1 GPRC5B RPS9 BLVRB BTD GPRC5C CA2 GNAI1 SMAD5 RAB11B TP53BP1 RACGAP1 EIF5A SLC44A4 SEPTIN7 STXBP1 PDIA4 PSMB3 MARCKSL1 H2AC20 ACTC1 SEC23B NUCB1 ALCAM TWSG1 GALE RPH3AL ERP44 CAND1 ITFG1 RPN2 PTTG1IP PLCB4 SEC24C HNRNPA1 NHERF1 FUT3 CHMP5 PTBP1 SFPQ PTGFRN ARSA GOLM1 DLST AARS1 MAPK1 GRN ALDOC ANXA2 B2M NF2 SERPING1 MVP PRDX4 APMAP GSTA1 RALA LAMB3 CLN5 PRPF8 PLOD1 XRCC6 CAP1 PAICS HSDL2 LDHB AHSG GALNT10 ACO1 HSPA4 CRYZ ARF6 CYFIP1 CTSE STMN1 RNH1 SEMA3B TXNRD1 MYH10 SIL1 AP1B1 PHGDH LASP1 VWA5A CEACAM6 NHERF2 ATP1B1 HMGB1 RNASE4 STX3 SPTBN4 PSMD7 FAM3B EML2 YWHAB VAMP8 VAT1 RAB13 HK1 GALNT1 CD9 CAPN6 OLFM4 PDIA3 FKBP2 EEF2K RPL18 GNAI3 SMAD3 TOM1L1 IDH2 TMBIM1 PPP1CB RPSA RAB20 ATP5F1A PDCD6 KDSR RHOF SUCLG2 DDX3X LFNG NSF PFKL ATP5PB HSPD1 GGT1 SYTL4 ADGRG2 PRMT1 F11R SORT1 PSMA5 PREP GMDS SOD2 DAG1 ACTN1 NUCLEOLIN HSP90AA1 ACLY YWHAE CALM3 HSPE1 EPS8L1 MYL12A DYNC1H1 LMNB2 ATP6AP2 KRT6B TMEM132A S100A16 CLDN18 CYSTM1 PICALM SLK SEZ6L2 FUCA1 GGCT CFI H4C1 STC2 AP2B1 APRT PDIA6 CAPZA2 NUDC RHOG YWHAH CIB1 CHMP1B CALU GCNT1 RDX CTSA CCT2 C7 ASPH RAB27B PLOD2 GLUD1 ZC3HAV1 TC2N SELENBP1 CTNNA1 PNP CTTN CXADR RNASET2 S100P SELENOF RO60 MAN1A1 IMMT IARS1 CLU TAOK1 MPZL2 CCT3 KLK11 STOM FMOD RAB5A KIAA0319L GALNT7 SRI CUTA LRP1 YKT6 CAMK2D PPIC TFF3 PACSIN2 AP1M2 FERMT1 PCBP1 ANXA4 LCN2 UNC13B ACADVL RNPEP ARF5 HTRA1 PPIB WARS1 SOD1 MTAP GNAI2 FABP5 BACE2 ATP5F1B FLRT3 CCT8 MINK1 UBE2N ARPC2 MINPP1 GSTO1 CST3 SERPINB5 ALDOA PLTP LYZ AGR2 HYOU1 CTSC LCP1 CTBS GSTM3 DNASE2 SLC5A1 RPN1 LMNA FUCA2 RAB22A SRC VDAC1 A2M PITPNA LTF SLC31A1 REG1A ERAP1 RPL11 YWHAG GLO1 KLK10 MYO1C CTSH ADAM28 AIDA PRKCI HP PLBD2 MANF C1orf116 MYH9 TSG101 GPI PRSS8 APOA1 FNBP1L DDT ACTB VTA1 KRT1 ASAH1 YES1 LTA4H MSN TCN1 DDR1 LYPLA2 RAB8A PRKCSH PSMA6 PSME2 TMSB4X COPB2 TPM3 GIPC1 HADHA GALNT12 BCR TPI1 IGF2R OSMR EPS8L3 ALDH1A1 PTPRK P4HB SORD RTN4R MAOB STIP1 APLP2 DNAJA2 YWHAZ CHMP2B ATP6AP1 DPP3 RPS7 RAB7A TXN COX6B1 FAM3C GNAS UGDH PRSS22 SYTL1 PLEC ANXA11 AP1G1 VPS28 ACO2 MYO1D PGM1 B3GNT3 IQGAP1 PROM1 B4GALT4 ENO1 ARRDC1 RAB6A SND1 GPX4 CBR1 ECM1 ICAM1 BROX STAM2 ARF4 GPX2 RPS8 HSPA6 NPEPPS TPM4 NECTIN2 PSMC3 LGALS1 DKK3 PSME1 RAB3D GGH LAMC1 RHOA PDCD10 LRPPRC ARPC5 SPTAN1 GANAB STK10 DMBT1 CLTC MUC5B SERPINA5 DLD PPM1L PHLDA3 LAP3 XIRP2 SEPTIN9 SYTL2 LDLR PARK7 DNAJC3 A4GNT ABHD14B FRK SPARC EPS8 CC2D1A BSG EIF4A1 MIA EHD4 PVR H3C1 VCP LMAN2 TMEM63A SF3B3 TLN1 SYNCRIP CAPS PKN2 GLB1 HSPA8 CD55 AZGP1 RAN CNP TUBA1B TXNDC5 MGAT5 PLS1 CFL1 DARS1 RAP2B PRDX1 RAP1A ANXA3 GNAQ PLCB3 CHMP6 CHMP3 CP ADH1C EFNA1 TNFRSF10C SNRPG ACTG1 IST1 THBS1 SCG5 TOLLIP CCT5 COL6A3 GLG1 FGB HEBP2 STK26 PRAME HNRNPU TMPRSS2 PARD6B TMED7 FN1 S100A11 CROCC SLC25A3 FSCN1 CAT RAB10 TMEM232 PTPRH PGK1 TFF1 COPB1 TUFM KIF23 PDHB TUBA1A HSPA9 CD81 SNAP23 S100A14 RHPN2 AOC1 NUCB2 TAOK3 PGM2 FLNA TUBB4B PPL RP2 PLSCR1 MSLN ACBD3 SLC9A3 FER1L6 S100A6 HPX PDXK UGGT1 ACSL4 MDH1 ILK CPNE3 GNA11 VPS37B GALNT6 TPT1 VIM UQCRC1 HEXB PRDX5 GDI2 H1-0 TFRC KIF5B GARS1 GNG12 VPS4B GNS HSPB1 COL12A1 IFT172 LMAN1 UBA1 SDC4 TFF2 RNASE1 CA9 HSD17B12 BAIAP2 UBE2V1 COL1A1 UGP2 SNX18 HSPA5 USP5 SH3BGRL3 VASP TALDO1 RAB27A AQP5 CDH1 GAA PGAM1 ADAM15 PFN1 HNRNPH1 PSMA1 MSMB GALNT4 CHMP2A KALRN GSN TMC5 AGA GFPT1 FBP1 HABP2 CPD PDCD6IP MMP1 CTSD PATJ TSPAN1 STXBP2 HLA-DRB5 CD63 SPINT2 ATRN ST14 PNPO RPS16 RRAS TAOK2 PALS1 ERO1A RAP1B GALNT3 G6PD RAB5C MFGE8 PAM EPS8L2 KRAS POF1B MYH14 AKR1C3 NRP1
Column: 12967_2024_5276_MOESM2_ESM.xlsx-Rebamipide_vs_Con显著性差异分析-Gene_Name

Genes (56): ENTPD3 CCS ATP6V1B2 C16orf89 GALNT18 SLC1A1 GLTP UAP1 WWP2 PYGL XPNPEP2 PAK4 SERPINC1 ADH5 TLNRD1 VWA2 IGFBP6 LIF CA12 ACSL3 IFT57 HLA-G GMPPB LY6E SNX2 PTPRB ACAA1 ATP5MF EIF3B RPS17 RAD54L P3H1 GLIPR2 MLPH UBTD2 GNA13 EIF3E TNPO1 TMEM125 SUCLA2 EPPK1 MPDU1 PTER CBX3 HLA-B HMGCS1 RBBP7 SEC22B CYFIP2 RPL24 GOLPH3 LTBP1 IPO7 SMURF1 LRRC57 FGFBP1
Column: 12967_2024_5276_MOESM2_ESM.xlsx-Rebamipide_vs_Con有无差异分析-Gene_Name

Genes (1094): CTNNB1 CC2D1A DKK3 ARRDC1 MYOF NPEPPS HEBP2 PROM2 GNAI2 ATP1A1 ADH1C EML2 MMP1 ATP2A2 CYFIP1 TXNRD1 RPL3 PRDX2 PACSIN2 ADGRG2 PRMT1 RRAS CTSA EIF4A2 FARSA CAPZB IMPA1 VPS4B FLNB VNN2 EPHB4 APP RHOF CCT8 ERP44 C2 SNX33 HSP90B1 RNPEP SPPL2A EIF4A3 RPS13 CCM2 ECM1 HNRNPU FSCN1 TAGLN SH3BGRL3 BTD CCT4 ST14 TKT AHCY DYNC1H1 XPNPEP2 HSP90AB1 SURF4 AOC1 SRI SDF4 ABHD14B MYO1C DDT RP2 PSMD6 TXNDC5 ANXA2 PSMB3 RUVBL1 AHNAK PSMB6 CDK18 DDX6 RACK1 ATRN PLSCR3 PREP ASL DDX39B ERO1A FTH1 GGCT SPINK1 ECH1 MYADM LMNB2 LAMB3 UNC13B CAPG C1QBP SYTL2 ATP6V1B2 COL18A1 CAB39 H1-0 PRNP TXNDC17 ACTB SLIT1 PLCB4 PAICS SH3BP4 SUCLG1 DSTN PPP2R1A PPA2 HNRNPA2B1 FKBP1A RPL27A HYOU1 IFI30 TCP1 PPP1CB SEC24C WBP2 MYH9 CPD RPS16 ST13 TWF2 RAP1A VDAC1 GDI2 STC1 CST3 RAB7A PTBP1 STMN1 BLMH PGM2 GOT2 MAN2A1 TUBB4B SEZ6L2 MAPK1 COL1A2 SLC6A14 TMPRSS2 TPM3 COPB2 DDOST EFNA1 JCHAIN BAIAP2 EPCAM RNASE4 MINK1 GANAB S100A6 HPCAL1 TWSG1 MEGF8 SDC4 RAB27B OTUB1 YKT6 ECI1 CLIC1 TMEM132A VASP ANXA3 FNBP1L EFHD2 IARS2 CALR PTTG1IP HMGA1 TC2N COPA PHB2 GFPT1 ACO2 SNRPD3 SERPINI1 TOM1L1 TSPAN13 HNRNPC GKN1 ITGB1 RAP1B PSMA4 RPS6 QSOX1 GIPC1 CSTB ZG16B PRDX5 TUBA1A FAM3C SLC25A5 GDI1 NCKAP1 DECR1 CCT7 ALDH2 NARS1 NME1 RPLP2 NME3 SPTAN1 RACGAP1 ARF6 HMGB1 DAD1 MYO1D LRP1 VWA1 SYPL1 IVD SMAD5 RHOC USP5 YWHAQ SLC9A3 XIRP2 YWHAG CAMK2D PTPRF SRC PACSIN3 HAGH RPL10A PATJ SEPTIN9 IL6ST CEACAM6 SOD3 TMED7 TALDO1 WFDC2 LAP3 EIF2S2 KLK11 STK24 SNX18 DDB1 DYNC1I2 PIGR SPTBN4 CD55 SAR1A CA2 GLOD4 TIMP2 GRN KLK7 UBE2L3 STC2 PDIA6 IQGAP2 OS9 TPP1 TMC5 NUCLEOLIN CSRP1 MYRF MGAT5 THBS1 PPL TMED10 MMP10 RPL5 DDAH1 DCN ANP32A ST6GALNAC1 OCLN CALU MVP HTRA1 PGCKA1 VILL UQCRC1 ACE HADHB ABRACL S100P PCBD1 H3C1 SORD CALM3 HNRNPM MMP7 IGF2R LYPLA2 MUC6 CEACAM5 HEBP1 GNAI3 H1-5 NBL1 PRDX3 MLEC PPIA ALDH7A1 PA2G4 RPS18 POMGNT1 GALNT12 ARSA TP53BP1 DHX9 NCSTN MIF COPB1 SFPQ SERPINA5 PLOD3 MAL2 LAMA3 DLST ASAH1 PRSS22 TSG101 TMEM63A ATP5F1B ANXA10 CAP1 SLC44A4 PPM1L PITPNA SMIM22 RAN PDCD10 PRPF19 SERPINB6 CCT3 MYO1B LYZ OLA1 GLG1 PYGB GNB1 RAB10 EEF2 CSE1L PSME1 PSMA7 NRP1 GAPDH COL1A1 ACTN4 YES1 FAM3B TMC4 PKN2 PSMC3 LTA4H GALNT7 TCN1 RPL22 GOLM1 PFKP REG4 RDX SERPINB3 STXBP2 SDHA MUC1 FERMT1 ACSL4 COL6A3 SELENOF B4GALT1 CRYZ RAB8B CS CKAP4 CTBS TM4SF1 PKM CTSH CAPN1 ATAD3B CD82 APRT PRSS2 PTPRG MUC4 FRK MANF PGRMC1 GAA ACTG1 HK1 EPS8 MSN SRSF1 LIN7C SDCBP2 VPS35 CD9 B4GALT4 PSMA3 SERPINB9 DNAJC3 LMNA RPS11 PHB1 YWHAE TAGLN2 KPRP KIAA0319L RPL18 TLN1 PTPRK HNRNPA3 ARF1 AP2M1 PITPNB TF MFGE8 MYDGF CARHSP1 CYSTM1 RAB25 EZR IFT74 SOD1 PLXNB2 TMBIM1 HSD17B12 MUC5AC PLA2G10 ACTN1 UBE2K BCR PNP WARS1 B3GNT3 LYN TSPAN8 GLO1 PSMA5 IARS1 KIF5B DPP3 RAB21 HSPA4 EEF1B2 FDPS MAN1A1 TPI1 MSLN UBA1 PDIA3 LDHB MDH1 GNA13 ABHD17C GALNT1 SEC23B RAB14 LGALS4 DLAT ACTC1 CD59 CDH1 PDLIM5 EIF4A1 COX5A GSTP1 PPA1 HID1 ALDH18A1 AARS1 GPC1 RHOG HSPA1B PPIC TAOK1 B4GAT1 B2M AKR1A1 MAN2B1 TMSB4X HNRNPR HINT1 TSPAN6 G3BP1 NHERF1 GSTM3 HPRT1 DNAJA2 MELTF XRCC6 HSP90AA1 RHOBTB3 CHMP2B GPX2 S100A11 SELENBP1 ACADVL KPNB1 NUCB2 PDLIM7 RAC1 ILF3 DYNLL1 CA9 SLC3A2 IFT140 PDIA4 PGD RAB11B ALDH3A1 AHCYL1 SF3B3 SSR4 SMPDL3B DARS1 GALNT4 RPS28 H1-2 LDHA SIAE CORO1C PGK1 XRCC5 LGALS1 GSS PLEC NF2 ADAM28 MSMB GUSB HSPA13 SND1 PFKL CYC1 HSPA5 C1GALT1C1 IQGAP1 RAB35 SYNCRIP SLC25A3 PLCB3 GPI CIB1 RRBP1 CHMP4B EIF2S3 CSNK1G3 LGALS3BP CLTC PROM1 ARPC1B FUT8 PSMC6 LRG1 HDGF ILF2 CKMT1A STX3 ALCAM PTPRN2 PLAUR ATP5PB SERPINB5 GNS TIMP1 MIA RPS3A HEXB MTPN SERPINA1 COL6A1 CADPS2 LARS1 STK26 PSMB8 RAB8A ATP6AP1 GNAS ANXA5 IDH2 ENDOD1 RPL14 DNASE2 GPRC5C HSPD1 PRSS8 IGFBP2 C1orf116 GARS1 PRDX4 TPM4 VPS37B MYL12A HSPA9 PALS1 PHGDH AKR7A2 MANSC1 CHMP1A TGM2 CTSE HSPE1 IL1RAP PLS1 IMPDH2 SFN AIDA HP NIBAN2 ATP6AP2 ENOPH1 TUFM ST3GAL6 RPSA NUDC MYO6 RAB5C PDXK FUT3 G6PD DPYSL2 APOA1 CAPN6 MGAM2 MT-CO2 ARHGAP18 BAIAP2L1 PCBP1 PTMA LCN2 FUT9 APEX1 RAB3D NECTIN2 PTPRH SLK TAOK3 ARF4 SORL1 ENO1 CHMP1B NHERF2 CCT6A RBP4 UBE2N SERPINA3 RPS27A HNRNPA1 GP2 EEF1G PICALM FSTL1 VAMP8 CAPNS1 HLA-DRB5 MANBA CDC37 ILK AKR1C3 RPL6 A2M SHH GGH KRAS TINAGL1 CTSZ PTP4A2 RHPN2 ANXA1 PLBD2 LAMC2 EPS8L2 USP14 RAB20 DDX3X UGDH ARHGDIA DOCK9 SDC1 CCT2 RPL35 SEPTIN2 LSR IST1 CLSTN1 FGB PRKACB SUCLG2 MAT2A TGOLN2 CD81 STOM ARPC2 RNASET2 KRT6B DLD TSPYL2 GALNT6 PRAME NPM1 ERAP1 PAM RPS26 CKB STIP1 SLC44A2 FLOT2 NNT BROX ATP5F1C ARF5 UBE2Z CAPN7 VIL1 ICAM1 PRKAA1 RAB27A KALRN SSBP1 PPIB TUBA1B RPN1 TST PTPRB RALA GNA11 NME2 LRPPRC RNH1 RRAS2 STXBP1 RPS20 BLVRB APLP2 LGALS3 CAT SORT1 CLIC4 PFN1 ALDH1A1 NUCB1 RPS5 SEPTIN7 IFT172 PSME2 ALDOC RAC2 ASPH NPC2 COTL1 NACA TMED3 LCP1 DNAJB11 RAB6A ITGA2 IFT27 ACTR3 ADGRG6 PCDH1 KLK6 DSG2 BPNT1 TJP2 RPS4X YTHDF1 DSP NOMO3 IFT81 LFNG GLUD1 GCNT1 FN1 FUCA2 ENO2 PSMB5 ATP1B1 PSMD11 ARPC5 KRT18 TPT1 MITD1 VSIG2 TMED4 MVB12A CTSS MDH2 ACTR2 TXN SPINT1 GPRC5B RPL18A GDF15 FASN SERPING1 SPARC FBP1 UQCRC2 TUBA4A VIM CCNY DCXR DAG1 ETFB GOT1 KLK10 IDH1 CPE UGGT1 GALNT10 ANXA7 DIP2B FUCA1 FER1L6 CADM4 GPRC5A RNASE1 ST3GAL1 RAB2A HBB GSTO1 CFI SNX9 TACSTD2 CTDSPL REG1A ITFG1 SYTL1 CNDP2 ZC3HAV1 LMAN1 FH SERPINA4 ARCN1 CPNE3 CD63 ADAM9 DCD OSMR U2AF2 ECHS1 ITIH4 HSPG2 LGALS8 UBE2V1 CUTA C16orf89 MUC5B YWHAZ HPX AGA DMBT1 H2AC20 PVR PSAP CHMP2A EPS8L3 RPL9 CYBRD1 TLNRD1 CHMP5 STOML2 CLDN18 MYH14 ANXA4 PODXL SBSN UGP2 CFH CDC42 WDR1 SYTL4 HSPA8 PTGR1 VAT1 PGAM1 TFRC JUP GMDS GPC4 PRDX6 RPS12 DHCR24 MARCKSL1 FLNA MACROH2A1 PSMA6 CXADR PRPS1 ST6GAL1 FCGBP HLA-A CANT1 ALDH9A1 CTTN GNAI1 H4C1 NRAS H2AC14 SKP1 PGC AP2B1 CFL1 GNAQ BACE2 SLC25A1 SNRPG CRELD1 TUBB OLFM4 CCT5 TM9SF2 CTSB RAB3A TSPO VDAC2 CAPS TBC1D10B EEF1A1 PRKAR2A CLDN2 HADHA KIF23 CTSD ALDOA CP RHOA SDCBP ACAT2 AIFM1 STAM2 MYL6 C7 GALE RAB1B TFF3 HSDL2 SERPINB1 YWHAB CANX DDX17 SEMA4B MTHFD1 COPG1 PTPA RAB23 LGMN PRDX1 COX6B1 GALNT2 GGT1 CAND1 PLOD1 FMOD MESD ACBD3 C1RL PTPRJ CEACAM1 CNP GM2A UQCRFS1 F11R ANO6 DNM2 CAPN5 PEBP1 BPIFB1 RAB1A FOLR1 PARD6B GNG12 ANG A4GNT GSN ACO1 RTN4R ADAM15 SCG5 ADAM10 TFF1 SIL1 LDLR HSPA6 DDR1 MAOB MINPP1 SSR1 CD44 CAPN2 LIPA CBR1 CLU HEXA LAMP1 PLSCR1 RPS8 PARK7 CTSC NAPA YWHAH PRKCI SSR3 TBC1D10A XPNPEP1 DPP7 VCP TAOK2 RPL35A PPP1R7 GNB2 ATP5F1A TFF2 RAB13 SNAP23 FABP5 HNRNPH1 H2AZ2 SPTBN1 DNAJC5 ANXA11 SEMA3B CLN5 AP1M2 EPS8L1 NAGLU MIA3 GSR GLB1 RPN2 STK10 CAPZA1 P4HB CTNNA1 H2BC15 AZGP1 NEU1 AGRN VPS28 CROCC GNPNAT1 RAB5B KRT1 PSMB1 FLOT1 LAMC1 ANXA6 RAB22A EHD1 PLTP AGR2 TMEM232 TTLL12 MAT2B ANP32B RCN1 PSMA1 FKBP4 HNRNPL LMAN2 KDSR RPL11 TOLLIP RPS2 ACSL1 AIMP2 FKBP3 RAP2B CAPZA2 HNRNPK PDCD6IP PRKCSH CYB5A LTF ITCH LAMP2 VTA1 EHD4 ETFA CHMP4A GRB2 VCL CFB GALNT5 EIF5A DNAJB2 TSPAN1 GALNT3 GPX1 HARS1 AP1G1 PDCD6 RPS3 SPINT2 PGM1 SLC25A24 AQP5 NUTF2
Column: 12967_2024_5276_MOESM2_ESM.xlsx-IM_vs_Rebamipide显著性差异分析-Gene_Name

Paper: PMC11101349 (part 1 of 2)
